Paper: PMC8833740
Source: Rummagene, which extracts columns of genes from supplementary tables. Genes are given as human symbols even where the study used another organism, and not in the table's order.

Column: cancers-14-00732.nxml--Protein
Caption: cancer exosome studies, proteins encapsulated in exosomes were categorized into the representative PANTHER classes (**Table 2**)  Protein, protein class, and subclass of lung cancer exosomesANXA1ITGA3NoHSP90/HSP90AA1HIST1H4A/H4C1GCC2CD86Galectin-9ANGPTL4ALIX/PDCD6IPHTATIP2HGFAHSGNo dCD91/LRP1EGFRAQP5CD9, CD63, CD81, FLOT1, HSC70/HSPA8, HSP70, Hsp72, THBS1
Genes (10): AHSG ANGPTL4 ANXA1 AQP5 CD86 EGFR GCC2 HGF HTATIP2 ITGA3
